Paper: PMC4595011 (part 1 of 4)
Gene lists read by software from the paper's tables and supplementary files (Rummagene). Names were converted to human gene symbols, whatever the organism studied; row order is not kept.

Column: pgen.1005555.s001.xlsx-MITF_UP-regulated-Ensembl_gene_id
Caption: associated with regulation of transcription, kinase signalling, pigmentation and cell cycle (Fig 1F and **S1 Dataset**)  Excel spread sheet of genes specifically and commonly regulated by BPTF and MITF knockdown in 501Mel cells along with the gene ontology for each gene set.(XLSX)  Click here for additional data file
Genes (632): SLC12A1, CRIPTO, GZMA, RUNX2, TBC1D30, DYNLRB1, TMEM8B, VMAC, KRTAP19-5, ZNF577, LMO4, ATP6V0E2, IGFN1, PDP1, PAQR5, CRIM1, MISP, TRIML2, MANBA, HDAC9, ZNF165, TINAGL1, CTSB, MYOF, PDGFD, SLC25A20, CAV2, CRIP2, ALCAM, FRAS1, PCSK4, CD101, PKHD1, CRYM, H1-2, LIAT1, TEC, DAP, GPRC5B, GXYLT2, NTN4, IGLON5, CEBPD, EVA1C, HEY2, PMEPA1, H4C8, BMPR2, ARHGEF3, PDGFA, BCAT2, PDGFC, TRAPPC3L, SLC2A10, FZD7, LRRC7, WWOX, ZDHHC23, MYOM1, MKRN3, PBXIP1, SMPD1, ROPN1L, SPRY3, HID1, ABCB1, ENTREP1, DKK4, CXCL8, NPAS3, CELSR3, AHR, TBC1D8, REXO1, SMCO2, IL11, ADAMTS8, COL13A1, SLC1A5, EFCAB12, LLGL2, ASPNAT, AXL, A4GALT, TEKTIP1, KRT23, ABTB3, MYO6, ADAM19, CBY1, VEGFC, PRDM1, GPR155, NLRC5, PPP2R2B, LRRC73, ABHD4, PAQR9, PALMD, TSC22D1, ZNF280D, OTULINL, SLC2A8, MAP2, VASN, GAD1, SP6, SLC7A11, MATN2, CCDC157, CASZ1, MSRB2, DDR1, IFI30, JHY, NBEA, SEC31B, DOK6, ABHD8, IRAK2, NR4A2, ZNF862, RUNDC3B, SERPINE1, FOXP2, INA, KIF26B, ITGA3, EVI5L, ZBTB4, NDST3, RSPH3, CCDC110, ACTG2, PDE7B, SLC2A1, CCL2, SPOCD1, PTPRZ1, MAPRE3, LONRF1, OTUD7A, USP53, TMED4, MYO1D, SLC24A4, MYH9, SLC9A3, CDS1, LRRN3, PTGER4, CTNNA2, GNAI1, PARD6A, CLIP4, NFATC2, PTCH1, NR2F1, PCDH7, SPACA9, ABHD2, LRRC56, DYRK1B, CAV1, SEMA3B, PLCH1, SYNE3, COL22A1, FURIN, ENO3, IL17RD, PHETA1, LFNG, CBX7, ARL4C, SYNPO2, ATP13A2, GBP1, IQCK, SLC2A11, SOCS1, CROT, ASIC3, IL16, MYORG, CTXND1, OSCP1, SNTB1, SAMD15, RIN2, FAT4, MFSD12, CHMP1B, STYXL1, RNF43, ARTN, HSPA1A, TDO2, ETNPPL, SPATA24, H2AC11, DDAH1, RASGRP1, FUT3, BIK, CDK15, LRRC63, GLIS2, ADRA2C, ZNF606, MAPK4, RETREG1, TNFRSF25, RASL11A, NR1H2, RTN4RL1, PTX3, CYTH2, AXIN2, CHL1, HMGCS2, WDR19, TFAP2C, C1QTNF1, NFATC4, PRSS23, PATJ, PDE5A, PLEKHG5, ACAD10, LTBP1, AMT, TUBA1A, TUBB2B, PILRB, KCNJ2, PLXNB1, PEX6, SPATA7, TRIM48, CACFD1, EPB41L4A, CCDC92, SLC16A4, GREM2, IL24, ITGB5, MFSD6, PAM, PACS1, NMRK1, PKIB, LHFPL6, CDK6, ACTN4, SLC16A8, ASB2, CTXN1, GLRB, SOX4, SKIDA1, LRP2, HABP4, RECQL5, SLC35F1, LHX4, EDIL3, SPACA6, ERICH2, TPRG1L, PLA2G4A, PCED1B, MEGF9, TBCEL, BMAL2, HOXB8, ALS2CL, BDNF, GNG11, KCNS3, JUND, SPATA17, ITGA1, CCN2, ZCWPW1, CADPS, CYP2U1, TMEM74B, TMEM132C, FAM178B, SLC7A8, MAPK8IP2, CALCOCO1, WWC3, LRRC27, FBLIM1, ZNF208, PPFIBP1, TBC1D19, ZNF385C, ADAP1, NEXN, ZNF135, ID4, TLE4, ULBP3, GLI3, KRT80, FAM184A, SP5, KATNAL1, ZNF433, HSPA1B, TFPI, ANKEF1, GPD1L, ABCG4, TGFBI, PRKCZ, MATN3, COL16A1, A2M, TCHH, INPP5J, NEK11, KRTAP22-2, MICAL2, FIBCD1, SLC1A3, KRTAP2-3, FRG2C, LIX1, MIMS2, LRFN3, CEP19, HTR2C, CEMIP, KLHL7, PLEKHF1, SSBP2, ID3, NANOS1, HUNK, TSPAN12, RBP1, GNG7, CXCL14, COL9A3, DENND6B, ZNF600, PIP5K1C, SDSL, C1orf115, CCDC30, FAM222A, SDC2, RAB30, SEZ6L, KLF5, SLC22A5, ID2, SLITRK6, MTHFSD, EVX1, ZDHHC14, BMF, OMG, CCDC191, ACTN1, KRCC1, C3orf70, NQO1, PITPNC1, MPPED2, ZNF177, PLCD3, NOXA1, PTGS2, FGF1, CRYBG1, OSBPL7, RNF217, AJAP1, NMNAT2, B3GNT7, SOBP, RAB4B, EHD2, TNFRSF11B, ARHGEF37, VGLL3, HS3ST2, RAB3C, NKD1, ZYX, AMACR, MALT1, HYDIN, CNN2, GNAL, AMOTL2, CCN1, EGLN3, EXPH5, EDARADD, MATCAP2, SPRYD3, PRSS56, CYP39A1, PIK3R2, SMAD3, LEF1, HOXB2, SLIT2, ITPR2, LRRC2, FAM135B, SBK1, IL10, NMI, H2BC21, SHC4, CFAP263, CYP24A1, INKA2, ZNF560, HCN2, MARCHF2, ZNF558, DUSP8, ZMIZ2, SLC25A27, SOSTDC1, NUDT4B, KCTD13, RDH10, TNC, RAB36, TAGLN, DACT1, MTARC1, BCL9L, HAP1, ABCA3, GADD45B, SERGEF, TSHZ2, BCL6, TPD52L1, PCDHGA8, SAMD12, GPR55, RAG1, SNX15, CYFIP2, IGIP, NPDC1, AHNAK, RSPH1, SMURF2, MAGEA8, RGS14, NPPC, ABCB4, GABRG3, SOCS2, TMEM178B, LMNTD2, KIFAP3, JUP, HS3ST1, SIDT2, USP40, CYP1A1, RASGRF2, NECTIN1, NRCAM, FBXO2, TMEM132B, TMT1A, SPRY4, ID1, SCARA5, COLEC11, OGDHL, TMEM47, AKTIP, E2F5, ANXA1, CD79A, ARID5A, MAL2, MAP1A, MACROD2, CCM2, ABCD2, CNR1, TTLL1, ULK1, CASS4, TMEM163, TNFAIP1, TBX2, DDX53, CDKN2B, FAM229A, ZAP70, PCDHGA6, LRRIQ1, ITPR1, RERE, KLC3, FOSL1, TRAPPC9, DCBLD1, ZNF506, MPP7, BASP1, TENM1, BOK, TCTN1, ZNRF3, H2BC5, NFE2L3, CSRNP3, HTN1, PCYT1B, TBC1D17, PCYOX1L, TNFRSF12A, LURAP1L, ZEB1, LYZ, JAM2, SOHLH1, MCOLN3, H2BC12, SEPTIN4, MUC7, ANKRD1, CAPS, SNPH, LIF, CPA4, NPTX1, VIPR1, RBMS3, LRRC55, FAM171B, MRAS, ANGPTL1, PTF1A, LGALS3BP, KIF27, FUCA1, PARD3B, OLFML2A, STAT4, PDGFB, SORBS2, MAN1A1, MAMLD1, LSAMP, NRP1, DKK1, ENPP2, SSH1, JUN, TMEM86A, FLRT3, CEMIP2, COLGALT2, GFPT2, GOLGA7B, ITM2A, SEMA3D, C11orf68, CCN3, SERPINB2, RAB3B, LDB2, NUDT4, ARRDC3, TMEM158, TRAF1, RASGRF1, ZFHX2, HOXC8, PRRT1, ANTXR2, MARCHF8, S100A4, C4orf54, CHD5, B3GALT4, MYLIP, PLXNB2, DMTN, ALPK2, TMEM80, AOPEP, DLX2, SMIM3, PLPPR2, ARAP2, COL1A1, PHLDB2, LMO2, IDUA, KCTD11, MYOZ1, OPN3, H2AC6, SPOCK1, DCHS2, DDA1, ZNF385A, FAM227A, IGFBP5, TSNAXIP1, PIGZ, CXADR, PRSS16, ITGA10, ZDHHC1, SAMD5, C1QTNF3, PDLIM2, SAGE1, ATP10D, APCDD1, CHPF

Column: pgen.1005555.s001.xlsx-MITF_UP-regulated-Gene_name
Genes (629): SLC35F1, GBP1, ARRDC3, KCNJ2, ZBTB4, CAPS, ID3, TFAP2C, RERE, ID1, AOPEP, MSRB2, MAPRE3, VASN, EXPH5, BASP1, LGALS3BP, NPDC1, SPATA24, TLE4, MYORG, TENM1, RTN4RL1, SEMA3D, SLC2A11, TINAGL1, SLIT2, CYP2U1, ZMIZ2, RSPH3, SPATA7, SYNPO2, GZMA, SKIDA1, SMAD3, EFCAB12, PCDHGA8, ZNF165, HOMEZ, ABTB3, WDR19, LRRC63, APCDD1, ARHGEF37, ZFHX2, OSCP1, GNG11, ITM2A, CDK6, ABHD2, SPOCK1, ITPR2, HID1, SLC1A5, NR2F1, SYNE3, ENPP2, DACT1, LRRC55, MATCAP2, SERGEF, ZNF862, SMURF2, LIF, SERPINE1, CEMIP, PIP5K1C, ARTN, CLIP4, LRP2, HS3ST2, E2F5, FAM222A, MUC7, ASPNAT, ADAMTS8, RETREG1, SOHLH1, TBC1D17, PDE7B, FIBCD1, ZDHHC1, CRIM1, EPB41L4A, DCBLD1, ABCB4, FLRT3, PCDHGA6, IRAK2, SLC2A1, TRAPPC9, CASZ1, BMPR2, SLC25A20, B3GALT4, TTLL1, MEGF9, IL17RD, SOX4, TDO2, SEC31B, SMCO2, RASL11A, LIX1, MAMLD1, DUSP8, CRIP2, IFI30, BMAL2, CACFD1, IL10, TRAPPC3L, GFPT2, KRT80, NTN4, NPTX1, FAM171B, C1QTNF3, FZD7, MAP1A, FURIN, ARAP2, TBC1D19, PAQR5, CD79A, ATP6V0E2, TGFBI, RAB3B, PTPRZ1, ZNF177, ADRA2C, GLIS2, LRRC27, A4GALT, KATNAL1, MYLIP, SCARA5, CCL2, TBC1D30, CNN2, JAM2, MARCHF8, CEBPD, KCNS3, H2BC5, INPP5J, RASGRF2, CADPS, H3C6, EDARADD, PRDM1, SIDT2, TBCEL, TNFRSF12A, DOK6, BDNF, ZEB1, RBP1, H2BC12, CFAP206, MPP7, A2M, FAM184A, ZNF558, LRRC7, ANXA1, ZNF208, COL1A1, SDC2, PLCH1, ASIC3, NUDT4B, KIF27, PCED1B, PEX6, OGDHL, PPP2R2B, TMEM132C, COL9A3, OTULINL, VMAC, MFSD6, NRP1, NOXA1, TNFAIP1, PTCH1, LURAP1L, MAPK4, CCN1, LONRF1, LRRC2, PCDH7, RAB4B, HABP4, NRCAM, AXL, ALCAM, ALS2CL, TSNAXIP1, NBEA, CYP24A1, SLC7A11, BMF, PHLDB2, NFE2L3, SPACA9, TMEM132B, KCTD11, SNPH, PAQR9, RECQL5, ZNF577, TPD52L1, PCYT1B, SOSTDC1, RASGRP1, C1orf115, PCSK4, ZNF606, KLHL7, SOCS2, NUDT4, DDX53, MARCHF2, PILRB, MAN1A1, PMEPA1, HEY2, MIMS2, ZCWPW1, VEGFC, PDE5A, TMEM86A, SPRY3, IGFN1, NKD1, SSH1, LHX4, COLGALT2, RAG1, NMI, ULK1, PLXNB2, H2AC6, EVX1, JUND, TEKTIP1, ITGA1, ULBP3, SORBS2, CTNNA2, NEXN, CHL1, HMGCS2, MYH9, CHD5, RBMS3, RDH10, AMOTL2, COL16A1, ZNF506, PRAG1, CSRNP3, GOLGA7B, KRTAP22-2, CXCL14, FOSL1, SNX15, BCL6, TCTN1, CAV1, LHFPL6, CCDC157, NPPC, MICAL2, PHETA1, NLRC5, ID4, MATN2, DDR1, LRRC73, C11orf68, MTARC1, PAM, C1QTNF1, ABCB1, EVI5L, GREM2, ABCD2, FRG2C, PBXIP1, SBK1, LLGL2, CTSB, SLC12A1, MKRN3, KLC3, GPRC5B, LRRN3, SPATA17, RUNX2, HSPA1A, HOXB8, ZYX, KRTAP19-5, JHY, OSBPL7, DYRK1B, TAGLN, ARL4C, SHC4, SERPINB2, ABCA3, CCDC92, LSAMP, PTGER4, LMNTD2, FRAS1, PALMD, PRSS23, ITGA3, HTR2C, OTUD7A, TMEM8B, CCDC30, STYXL1, BCAT2, SLC16A8, TNFRSF25, KRT23, CEMIP2, TMED4, TRIML2, SP6, SMIM3, TMEM74B, ITGA10, TPRG1L, MYO1D, CEP19, ABCG4, SAMD5, SDSL, CRYM, TMEM47, CRIPTO, PKHD1, PDLIM2, MAPK8IP2, KLF5, USP40, KRTAP2-3, MYOF, ADAP1, TUBB2B, MPPED2, IGFBP5, LEF1, TSHZ2, H2BC21, SPACA6, ROPN1L, PACS1, MATN3, OLFML2A, PLEKHG5, CCDC191, INKA2, TMT1A, ZDHHC23, PRKCZ, PDGFC, H1-2, GNAI1, ACTG2, ZNF385A, TSPAN12, NFATC4, AJAP1, TEC, MTHFSD, SLC22A5, NECTIN1, DDA1, DMTN, SAMD12, VIPR1, AXIN2, SLC2A8, ZNF560, ACAD10, CNR1, IDUA, RAB36, GPD1L, WWOX, FAM135B, ADAM19, PLEKHF1, ITPR1, GAD1, PIGZ, ID2, SLC7A8, PDGFB, DACH1, NANOS1, ATP13A2, CHMP1B, TNC, RNF43, EDIL3, CYFIP2, RAB30, PLCD3, NR4A2, CASS4, FAM178B, CCM2, EGLN3, MAP2, SPRYD3, AHNAK, ABHD4, REXO1, SEMA3B, BIK, GLRB, INA, CXCL8, PDGFA, CROT, DDAH1, DYNLRB1, COL13A1, C2orf15, SP5, DCHS2, HCN2, PLXNB1, ASB2, STAT4, ZNRF3, HYDIN, ALPK2, PTX3, PDGFD, ANKRD1, MYO6, PRRT1, SMPD1, CYP39A1, RIN2, HDAC9, MAGEA8, PKIB, CCDC110, LMO2, ACTN4, DENND6B, FOXP2, SLITRK6, LDB2, C3orf70, H4C8, HSPA1B, PCYOX1L, CD101, ABHD8, COL22A1, NPAS3, BCL9L, PTGS2, GPR55, ZNF600, AMT, TBX2, DAP, IL24, SEPTIN4, LRRIQ1, IL11, MCOLN3, ZDHHC14, COLEC11, TCHH, FBXO2, SLC16A4, PIK3R2, SLC24A4, IGIP, AKTIP, HTN1, DKK4, SLC1A3, KIF26B, NFATC2, GABRG3, ACTN1, RUNDC3B, TRAF1, HAP1, C2orf81, CAV2, DLX2, KRCC1, GNG7, NMRK1, SOCS1, ARHGEF3, RGS14, CFAP263, GLI3, CBX7, ANTXR2, NQO1, ZNF135, PATJ, LFNG, TSC22D1, EVA1C, CBY1, FGF1, MRAS, LRFN3, IGLON5, LTBP1, RAB3C, LYZ, WWC3, AMACR, GXYLT2, NDST3, CDS1, PTF1A, SAMD15, ANKEF1, SPOCD1, ITGB5, CYP1A1, SLC25A27, SLC2A10, TUBA1A, CHPF, TNFRSF11B, HOXC8, BOK, PARD3B, TMEM163, ZNF433, NR1H2, PDP1, TRIM48, SNTB1, NMNAT2, MANBA, PPFIBP1, PITPNC1, MISP, DKK1, CCN2, MACROD2, LRRC56, PLA2G4A, IL16, LMO4, CDKN2B, ZNF280D, FBLIM1, ENO3, IQCK, ZAP70, SOBP, TBC1D8, GADD45B, PARD6A, MAL2, AHR, ANGPTL1, MYOZ1, FUCA1, KIFAP3, B3GNT7, TFPI, S100A4, HOXB2, ENTREP1, MYOM1, ATP10D, MALT1, CXADR, TMEM80, ZNF385C, SAGE1, GNAL, USP53, SPRY4, VGLL3, KCTD13, CPA4, SSBP2, CALCOCO1, H2AC11, FAT4, SEZ6L, PRSS16, HUNK, FUT3, OPN3, HS3ST1, SLC9A3, CELSR3, RSPH1, LIAT1, RNF217, ETNPPL, GPR155, OMG, TMEM158, JUN, CYTH2, CDK15, ARID5A, NEK11, CTXN1, EHD2, RASGRF1, JUP, MFSD12

Column: pgen.1005555.s001.xlsx-MITF_DOWN-regulated-Ensembl_gene_id
Genes (480): SEMA6A, HOXC13, SEPTIN9, FREM2, KNL1, BNIP3L, P2RY1, HAPLN3, RGS20, NUP54, RDH8, RASA3, CCDC171, MEIS2, CDK2, TRPM6, RFX7, KCNG3, ITGAX, ACSL3, CNTFR, APOBEC3C, PCSK9, AQP5, N4BP2, CTNNAL1, MMP8, SCN5A, SPESP1, ENO2, CRACR2A, ITK, AMHR2, EGR1, SYT13, EEPD1, RPS6KA5, CD274, MRPL10, RBPMS2, ABCE1, FCGR2A, GPC4, CCDC154, UBE2B, CACNA1H, KPNA3, FAM174B, STON1, ARHGAP31, WDFY1, TAF4B, SCN3A, TNS1, ATP13A3, DTNB, MYO1E, SLC5A10, ARHGAP19, MZT1, CDC25A, CD68, TMEM135, DHRS2, PKD1L1, DNER, SACK1D, OR51B4, PLXNA2, LDHA, ASRGL1, CFAP45, ECM1, GPR158, CTSV, LIN28B, GAS7, ANLN, PPARGC1A, LRCH1, TMEM151B, ALDH1A2, HES1, EML4, PROCR, MASTL, NFKBIZ, SPRR2D, E2F8, PSPC1, ZPLD1, SLC5A9, CCNE2, LPL, INKA1, ZNF286A, HPDL, HK2, MITF, PPY, S100A16, KLHL6, TTPAL, LRRN4CL, TTYH2, RRM2, MKI67, COL27A1, SOX8, APOLD1, ETS1, ABHD12B, BIRC7, HAS2, SH3PXD2B, TRIM9, SHB, RXRG, HMMR, JAKMIP2, ASIP, TRERF1, NR5A2, CAMK1G, PLLP, POLQ, C1R, PLCL1, ZC3H11B, FAM78A, NTAN1, GABRA5, GPR45, BARD1, RAPGEF5, H2AZ1, ARHGEF39, ADAMTS4, TMEM255A, SEMA7A, CHRNA3, NGRN, LRRC8B, MYLK, TMX4, PTPN3, RAB27A, CLSPN, TMT1B, ERBB3, BCOR, PDE3B, C13orf42, FARP2, GHR, SYP, B3GALT1, BCL2A1, RAD51AP1, KIF4A, ASPM, TFEB, GRAP, TRDMT1, P2RX7, PRKCA, TIAM1, SVIP, PLSCR1, TIGAR, NCAPH, CFAP61, ANKRD27, CHD1, SOX6, HJURP, TMCC3, PODN, GALNT12, SLC20A1, RHEBL1, MCM10, SLC35D1, USE1, LDB3, PRDM7, RGS7, EMP1, ZFYVE16, PHACTR3, VGF, PNLIPRP3, ORC1, PHYHIP, ST6GAL1, FGF14, ATP10A, MYCBP2, FRMD4B, RORB, ATP12A, PAEP, IGF1, SIPA1L2, TXNDC12, FXYD3, DOCK10, SLC43A3, OR2C3, RBM24, DDN, CSPG4, TGFB2, GCSAML, SPEF2, TPCN2, UBAP1L, ITGBL1, GBX2, GABRP, USP37, SNAP25, FERRY3, TNS3, GPC5, AURKA, AHCTF1, ADD2, PGBD5, GDPD5, TENT5C, TNS2, LAMC3, CARNMT1, CAMKK1, GALNT2, CRY1, SACK1G, ZNF749, PSD3, NRG3, LGALS1, BLM, HIVEP2, ONECUT1, BHLHE41, TLCD4, PGAM1, KIF20A, DCT, APOE, HAGHL, SHTN1, CACNA1D, SWAP70, GALNT3, KPNB1, MORC1, FOXN2, PPARGC1B, SLC7A2, ANKRD46, COL6A2, TRIM51, GAB2, IL4R, NUP58, NKAIN4, ABCB5, GIT2, HIPK2, PPFIBP2, TOE1, SCGB3A2, EGR3, CAPN3, PRICKLE3, DDI2, INCENP, NEMP2, ARHGEF28, TBXAS1, TRPM1, CCND1, FASTKD2, MYH10, GJA3, FIGNL1, MET, CBR3, AQP2, CACNB4, NAP1L5, STARD10, PLEKHF2, HELB, KCNAB2, PTGDS, FOXN3, APOC1, TTC39A, STAC, PPEF1, GRK3, APOBEC3B, ABCA9, SLC5A4, KBTBD6, TM4SF19, ZNF267, GK, C3orf85, DENND2D, PLP1, PRELID2, C1S, CHGA, RGS17, GEM, CKAP2L, KDM1B, LRAT, CNIH3, KCNIP2, ZNF620, SH3BP1, UCN2, ATAD5, LBR, ARHGAP28, ZMYND8, COL12A1, GBGT1, PPFIA4, C4orf46, MCM6, AIM2, YPEL4, PER3, ARID3B, COL19A1, HEG1, SLC37A2, MAST4, TEX15, PCLO, CDK1, STOM, FEN1, DDX21, HPCAL4, FANCB, MDGA1, UPP1, DERA, SDHAF3, BTBD10, ASAP1, IFI16, PBRM1, DMXL2, TRIM63, CENPF, NPM1, HSPA12A, GPD2, MRPS28, IL1RAP, PLEKHM3, SNCB, MYLK3, GCNT2, ADCY1, ACTL8, FSTL1, PER2, SLC39A11, CTDSPL2, MYB, LPAR3, PALD1, FSTL4, SLC25A48, ESCO1, MPZ, ABHD13, ADGRL2, RFPL2, GYPC, CIT, EGR2, PKLR, WDR43, NAV1, ZNF438, PTBP3, DAAM1, TEX30, CYGB, NFIB, SYT5, TDRD3, ICE1, HASPIN, OR51B5, CPLX1, FADS1, OPN5, GBA1, BCAN, PRLR, ZNF281, POLE2, PERM1, GATA4, JAM3, BRCA2, NTS, RPA1, SSX2IP, SRRD, TP53I11, OSBPL10, NUCKS1, TAOK3, PLCB2, WT1, DPEP1, ITGA7, DYNLT2B, CHCHD6, CHRNB2, HAUS2, CNDP1, UCP2, DOK3, FCGR2B, CAVIN4, AQP6, BLTP3A, HELZ, ISG20, KCNU1, SNAI2, RMND5A, PRSS33, PPP1R3B, ANKRD44, TTC39B, CYB5R2, LRRC4B, HLA-DPA1, PI15, IGSF10, RAB39A, SOCS6, ATP1A3, ATP2B3, SEL1L3, B3GAT1, MFAP2, MINDY2, SULT1C2, MAD2L1, CEP128, N4BP3, CEACAM1, CYP19A1, VTA1, SCG3, CENPU, C5orf22, GTSF1, ERCC6L, CCDC78, SELENBP1, APC, COL9A1, ELFN2, ERFE

Column: pgen.1005555.s001.xlsx-MITF_DOWN-regulated-Gene_name
Genes (481): ACSL3, CDK2, PLXNA2, PCSK9, PHACTR3, ZNF267, GRK3, PPFIA4, ZC3H11B, EMP1, RAB39A, RAPGEF5, FSTL4, FIGNL1, STARD10, ADD2, MKI67, AQP5, SLC5A4, ARHGAP19, SPEF2, HMMR, TMT1B, TAOK3, IL4R, OTUD7B, TENT5C, DDI2, TTPAL, ETS1, ARHGEF39, C1S, CPLX1, MFAP2, GBGT1, CARNMT1, LAMC3, PODN, KIF20A, MRPS28, JAKMIP2, SCGB3A2, RAB27A, ACTL8, HLA-DPA1, PLCB2, ZPLD1, CFAP45, KCNU1, TTC39B, PHYHIP, MDGA1, DMXL2, CRACR2A, NOX5, FXYD3, N4BP3, LGALS1, DOCK10, PI15, YPEL4, CENPU, RRM2, GABRP, PPARGC1A, SNAP25, FARP2, UBE2B, LOC107984876, HES1, IGSF10, TDRD3, RXRG, KCNAB2, ARHGAP28, SEMA7A, TEX15, TIAM1, PLLP, HASPIN, MYO1E, CHRNB2, ZNF286A, COL19A1, MCM6, PTGDS, TRERF1, CTDSPL2, CSPG4, PLEKHM3, PPFIBP2, ZNF438, TMX4, RHEBL1, MYB, SOX8, MZT1, B3GAT1, APOE, KPNA3, DENND2D, SWAP70, SRRD, PPARGC1B, STOM, UPP1, TNS1, CTSV, WDR43, PGBD5, ABCE1, ARID3B, UCP2, GDPD5, LPAR3, SLC7A2, ALDH1A2, PPP1R3B, USP37, DCT, BLTP3A, AMHR2, CACNA1H, KCNG3, OSBPL10, GPR158, BTBD10, TTC39A, OR2C3, AURKA, CDK1, KDM1B, KBTBD6, GPD2, NGRN, SDHAF3, COL12A1, SACK1G, DHRS2, SHB, SLC5A10, FCGR2B, MITF, STAC, FANCB, EML4, RORB, PLEKHF2, DNER, PBRM1, RFX7, SPRR2D, ASPM, GRAP, CNIH3, CACNB4, PSPC1, LDB3, EGR3, POLE2, ELFN2, TXNDC12, BCOR, CKAP2L, BLM, EEPD1, TRIM51, ICE1, MYCBP2, MYLK3, CHD1, LRRC8B, PCLO, SLC5A9, WT1, RGS7, NFKBIZ, HAPLN3, PRSS33, GALNT12, IGF1, RASA3, ABHD12B, MAST4, SYT13, TEX30, CFAP61, CAVIN4, C4orf46, PPEF1, LPL, EGR2, SYT5, SNCB, MAD2L1, LRAT, MYLK, AHCTF1, DERA, OPN5, ANKRD44, SIPA1L2, ADCY1, TAF4B, KPNB1, HSPA12A, RDH8, C1R, TM4SF19, ST6GAL1, HIVEP2, TIGAR, NEMP2, GBA1, NTAN1, ITGBL1, CDC25A, TMEM135, PRKCA, NFIB, PER2, SLC37A2, ONECUT1, CHRNA3, GAB2, CCNE2, CCDC78, PRICKLE3, GALNT2, GBX2, BARD1, CNDP1, TFEB, USE1, CTNNAL1, SSX2IP, PTPN3, AQP6, TTYH2, CYGB, C5orf22, NCAPH, SHTN1, SVIP, CCDC171, PLP1, GTSF1, NUCKS1, INCENP, SCN3A, MPZ, LIN28B, RMND5A, NUP58, GCSAML, PGAM1, CENPF, RBM24, TRPM1, GATA4, PERM1, TGFB2, RPA1, NTS, APC, FSTL1, NPM1, ITGAX, CAMK1G, TOE1, SLC43A3, ANKRD27, RGS20, CHGA, ENO2, TPCN2, SELENBP1, LRRN4CL, HPDL, TLCD4, CD68, DOK3, HELB, FERRY3, OR51B4, NKAIN4, MORC1, ITK, FGF14, HJURP, S100A16, ASAP1, EGR1, IL1RAP, TP53I11, RBPMS2, CIT, PPY, ABHD13, HAGHL, GIT2, SCG3, CAMKK1, PSD3, ATAD5, TMEM151B, BHLHE41, TRIM63, JAM3, E2F8, ZNF620, GALNT3, GAS7, DYNLT2B, CEP128, LRCH1, ATP10A, CNTFR, TMEM255A, SH3PXD2B, KNL1, FAM78A, MET, GPR45, MEIS2, SLC35D1, TNS3, DDN, ANLN, PDE3B, CYP19A1, TRPM6, ERCC6L, PLSCR1, SYP, CLSPN, COL9A1, PRLR, VTA1, RAD51AP1, SNAI2, KLHL6, APOLD1, HPCAL4, SEMA6A, CBR3, GJA3, STON1, ABCB5, ABCA9, SOX6, MCM10, ADAMTS4, FADS1, IFI16, CYB5R2, TRDMT1, BNIP3L, ESCO1, ZMYND8, SACK1D, N4BP2, DTNB, DDX21, TBXAS1, NUP54, KCNIP2, SEPTIN9, RGS17, ASRGL1, PKD1L1, SH3BP1, GABRA5, SCN5A, ATP13A3, B3GALT1, MYH10, CEACAM1, HAS2, APOC1, SLC20A1, WDFY1, PNLIPRP3, LDHA, TNS2, NR5A2, CD274, CCND1, COL27A1, NRG3, SULT1C2, FEN1, APOBEC3B, CRY1, PRELID2, INKA1, FOXN3, PAEP, P2RX7, ISG20, ADGRL2, TMCC3, RPS6KA5, PRDM7, ATP2B3, ITGA7, FASTKD2, DPEP1, HEG1, GYPC, ZFYVE16, GPC5, SPESP1, FRMD4B, CACNA1D, COL6A2, ECM1, AQP2, BCAN, HK2, AIM2, HOXC13, TRIM9, APOBEC3C, CAPN3, POLQ, DAAM1, GEM, HELZ, PALD1, GHR, LRRC4B, GK, BIRC7, UCN2, MRPL10, FCGR2A, ERFE, ZNF281, PKLR, ANKRD46, ARHGAP31, NAP1L5, PTBP3, H2AZ1, HAUS2, GPC4, SLC39A11, KIF4A, ERBB3, HIPK2, ATP12A, CCDC154, ASIP, CHCHD6, P2RY1, ORC1, C13orf42, PLCL1, VGF, MMP8, RFPL2, FREM2, NAV1, BRCA2, PROCR, MASTL, ATP1A3, GCNT2, MINDY2, SEL1L3, FAM174B, BCL2A1, SOCS6, UBAP1L, GRIN2B, PER3, LBR, ZNF749, FOXN2, SLC25A48

Column: pgen.1005555.s001.xlsx-BPTF_UP-regulated-Ensembl_gene_id
Genes (509): GPR155, DDX53, RAB39A, C19orf73, BICDL1, SLC1A3, INSM2, BEND6, MAL2, PDE5A, HCN1, TMEM80, PLXNB1, GAD1, SAMD12, JUP, APLF, SYT7, ATP6V0E2, C20orf204, AR, UNC5B, SLC23A3, BDNF, FOXP3, OTUD7A, ARHGEF9, IGLON5, BSN, FAM229A, HRH3, TMEM150A, CRYGS, SSBP2, CDK15, SNX15, RIMS3, DNAH6, CAMK2N2, LRRC27, PCDHGA8, CARMIL3, INKA2, TCEA2, ZNF433, CXCL14, ACSL6, ELAVL2, CCN2, KYNU, ZNF667, KIF27, TMEM151A, TMEM232, TMEM47, APOM, OLFML3, TTLL1, ZBTB12, CMTM3, GFPT2, AP3B2, CHODL, SNAP25, SLC24A4, C1GALT1, PCSK2, ANKRD13B, MAPRE3, EVI5L, HCN3, PRUNE2, RAG1, STXBP5L, NKAIN1, PSD, F13A1, CACFD1, DEPTOR, RBP1, ZNF713, IL18BP, KCNJ2, KRTAP1-5, COL7A1, ANG, CTSK, LRRN3, LRP5, MRAS, TBC1D19, KIF26B, OR7C1, SOX4, DIRAS1, DKK1, PLPPR2, NBPF4, RYR2, WDR17, PIP5K1C, FAM171A2, CCDC92, KCNJ14, SLC22A5, DNAJC6, INHBE, ZNF25, FIBCD1, CTNNA2, POPDC2, TENM1, BIK, MSRB2, CYP1A1, ZNF862, EXPH5, ZNF385B, SH3YL1, SLC2A10, FAM184B, HOXB8, SLIT2, SCG2, NPTX1, TMED4, IRAG1, C2orf92, TMEM8B, H2BC5, ASCL4, TCF21, CNKSR1, MAP3K5, LRATD1, APLNR, CHRNB2, ANXA1, ENTPD8, PAM, FLRT3, ZNF577, PDP1, BMP6, SNX29, KCNJ15, ANKRD1, KRT80, SIDT2, PAQR9, SYN1, CCN4, SEMA3D, CASS4, E2F5, PAX6, CADPS, RUNX2, ZNF135, OLFM2, PGBD5, SYP, ZNF607, TOX3, SLC25A27, PLPP4, IL17RD, PIGZ, ZDHHC14, LRP2, IDUA, GOLGA7B, EIF2AK3, PALMD, CDKN2B, S1PR1, SPACA9, BMF, RAB3C, DCAKD, CITED2, ITGA1, PDLIM3, ATP8A1, CPLX1, ITGB1BP2, UGT2A3, COL3A1, BCAS1, FRG2C, IFT27, PTGS2, ENPP2, DNM1, CABP1, FGF11, ERICH2, ADAMTSL4, LGALS8, CAMKV, GNAL, MAOA, COL13A1, AMY2B, ABTB3, CCL2, BGN, TCP11L2, JPH3, ZNF385C, MMP24, SEMA5B, PLPP6, NRP1, ANKS1B, RAB30, TAGLN, FRAS1, ICA1, CPS1, ZSCAN30, DISP3, CRIM1, EPHA4, MARK1, CYP39A1, OR2T10, TMEM132C, ZNF75D, ALG9, SLC16A8, LIX1, SLC68A1, TMEM71, SLC25A34, BMP2, ACTBL2, FBN1, TRIM67, HTN3, ATF3, TPRG1L, MAPK8IP2, ZNF599, ZAP70, ITGA11, AMH, VASN, COL16A1, GMNC, CASZ1, ZNF10, LRRC34, SLC35F1, FN1, KRTAP2-3, COL5A3, SMCO2, CNN1, TG, CACNB2, DYSF, PDE6G, SLAMF7, GDAP1L1, SAMD10, SLC8A2, GABRG3, STMN3, RUNDC3A, PPM1E, OTULINL, CPA4, BRSK2, GABRB3, DYDC2, GPR55, CNIH2, SLC16A9, ACTL6B, PARD3B, CHD5, ARHGAP1, AMT, CLIP2, RABL3, TNFRSF11B, TPBGL, ARHGEF3, CHAC1, KRT17, FRG2B, PDE7B, CELSR3, MYO1D, ZNF501, MARCHF4, GZMA, SYNPO2, MAPT, CTSO, NKD1, LRRC55, TNC, ZNF320, SMAD3, SLCO3A1, TMEM163, CCM2, TMEM178B, ACTG2, HTN1, ZFHX2, KRTAP19-1, OLFM3, CDK5R2, SDC2, CDH24, CXCL8, RTN2, KCNC1, VGLL3, UNC80, KIAA0825, KCND3, RDH10, BTLA, SBK1, CACNA2D2, HSPA1B, NOXA1, ZPLD1, SLC2A11, TMEM158, TRIM48, GXYLT2, DGAT2, TMEM88, LY6G5B, NBEA, ZNF600, DNAL4, LDOC1, TMEM121B, BEX1, GLI3, GLRB, SLC7A7, CCN1, SERPINB2, IFITM1, SLC2A8, CDH3, FOXP2, PDGFRL, CHGB, SEC14L5, TRDN, LMO2, L1CAM, TMEM145, SEPTIN3, DDA1, IL24, PDGFRA, HOMER2, DSEL, PGM5, PCYOX1L, MCOLN3, SCAMP5, SGPP2, C14orf132, PKDREJ, POSTN, EPB41L4A, PAX5, ZNRF3, GAS2, PARP11, TMEM198, NTNG1, H2BC21, PIK3R2, SPOCK1, ZNF404, ST3GAL3, LHX4, XKR7, JUN, CLSTN2, SLC5A3, CDHR2, SYK, CD101, MAP2, H2AC25, SDC1, PEG10, ZNF596, PTPRZ1, MMP15, PTH2R, MYOF, FAM227A, PLCD3, DISP2, KREMEN2, HSPA1A, HIC1, HS3ST2, ADAMTS19, TRAM1L1, ZEB1, PRDM1, CFAP96, H2AC6, RTN4RL1, ERMAP, DCHS2, AJAP1, JAM2, JUND, UNC13A, ADRA2C, VIPR1, CHGA, B3GALT4, LURAP1L, CFAP44, DUSP8, SEMA3C, GRIP1, SLC17A5, TCHH, GSDME, LTBP1, ARTN, AK5, NECTIN1, PTGER4, ZNF606, STAT4, CACNA1G, INA, BTNL9, TP53, PTPRN2, IL10, ASPHD1, SLC30A8, OSBP2, SORBS2, ATP10D, NALF2, C1QTNF6, KRTAP19-5, ADAM8, SYCP2, GSDMB, WWC3, KRCC1, NDST3, ZNF560, EFNA4, C4orf54, ALPK2, RAB40A, PDGFD, RHBDL1, SLC9A3, SOCS2, FUCA1, PKIB, RAB26, WNT5A, ING4, ZIC4, TDO2, PHLDB2, SERPINH1, MYOM1, HCN2, NR2F1, CCDC157, NDRG1, GALNT13, HAP1, FSTL3, SEZ6, KEL, RALGPS1, OAS1, COLGALT2, DYNLRB1, CREB5, VSTM2L, FBXL8, SCG3, GREM2, CALCRL, RASGRP1, SAMD5, ALS2CL, H6PD, AHR, ZNF571, TLN2, SESN3

Column: pgen.1005555.s001.xlsx-BPTF_UP-regulated-Gene_name
Genes (511): H2AC6, SLIT2, IGLON5, EPB41L4A, PDE7B, GPR55, GRIP1, NPTX1, H2BC5, BRSK2, GNAL, CNIH2, ADAMTSL4, TRAM1L1, HS3ST2, MCOLN3, SCAMP5, TCEA2, CRYGS, GDAP1L1, NECTIN1, KRTAP1-5, SH3YL1, FN1, RASGRP1, PCYOX1L, LURAP1L, FGF11, SLAMF7, RHBDL1, SEPTIN3, CDK15, FBN1, SLC25A27, NRP1, ACTBL2, STMN3, CNN1, PLXNB1, B3GALT4, RAB30, IDUA, SCG3, ATP6V0E2, TNC, LRATD1, C19orf73, HOMER2, CASZ1, LRRC27, FOXP3, CHODL, TMED4, TMEM163, CFAP44, PLCD3, HSPA1B, SLC16A8, TMEM71, INSM2, CCN1, POPDC2, FOXP2, RTN4RL1, UNC5B, TCHH, HAP1, ITGA1, TMEM151A, SLC16A9, ICA1, ZBTB12, NDRG1, MSRB2, VIPR1, IRAG1, ZNF577, RAB40A, PTPRN2, APLF, CXCL8, TMEM47, PIK3R2, MYOF, JUND, OAS1, GAS2, BEX1, NBEA, CTSK, CMTM3, MYO1D, SYNPO2, AR, RALGPS1, CCN4, PDLIM3, HTN3, SLC9A3, EFNA4, ZNF862, OTUD7A, ARHGEF9, PAM, IFITM1, APOM, ZNF667, ITGB1BP2, SGPP2, S1PR2, MAL2, LRRN3, IL24, LRP5, SNX29, L1CAM, SEMA3D, CPS1, CHRNB2, PRUNE2, IL10, JUN, ALPK2, SERPINB2, NDST3, RAG1, SBK1, TNFRSF11B, ZNF404, ADRA2C, ZNRF3, COLGALT2, CDH3, PKIB, PDGFRL, TXNIP, PRAG1, BMP2, ACSL6, BSN, KCNJ2, FUCA1, BICDL1, AJAP1, PTGS2, GREM2, SSBP2, AMY2B, ZNF606, OLFM3, IL18BP, PKDREJ, EXPH5, SLC1A3, ENTPD8, SMCO2, GSDME, SLC68A1, CLSTN2, JUP, EIF2AK3, COL3A1, PPM1E, KYNU, CYP1A1, TMEM232, VASN, ZNF596, ALS2CL, ZIC4, CDH24, CCL2, GLI3, SLCO3A1, DCAKD, PIGZ, MARCHF4, MAP3K5, ZNF571, HIC1, TMEM80, TAGLN, APLNR, LRRC55, ZNF501, ANXA1, CASS4, IFT27, SAMD5, RUNX2, EVI5L, FRAS1, ZNF433, CADPS, DISP2, NKD1, COL13A1, TMEM158, CXCL14, TMEM145, ASCL4, SYN1, DIRAS1, TMEM198, AMT, KCNJ15, PDGFRA, BEND6, DNAJC6, HCN1, PEG10, HSPA1A, PGM5, FLRT3, TMEM150A, PDP1, SNX15, CACNB2, KRTAP19-5, SLC35F1, AP3B2, CREB5, CTSO, PAQR9, DNAH6, ATP8A1, INA, ZNF713, WDR17, ZNF320, PLPP4, CCDC92, WNT5A, PSD, RTN2, OSBP2, UNC80, SAMD12, PALMD, SDC2, DNAL4, OLFML3, ZNF599, DGAT2, ZNF25, TENM1, GFPT2, RYR2, PARP11, HOMEZ, GSDMB, GPR155, LHX4, ENPP2, ANG, HCN2, SLC5A3, ADAMTS19, XKR7, DEPTOR, CDHR2, C20orf204, PTPRZ1, VSTM2L, LY6G5B, PDE5A, SYCP2, SPACA9, CRIM1, PCSK2, ZDHHC14, MARK1, KCND3, ADAM8, STAT4, SIDT2, CCN2, TPRG1L, CNKSR1, COL16A1, ZNF607, HTN1, OLFM2, FAM184B, PAX6, RIMS3, ERMAP, TRIM48, CALCRL, JAM2, SOX4, ANKRD13B, DYDC2, DACH1, LRRC34, PARD3B, HOXB8, AHR, MAP2, TCF21, LMO2, CFAP96, LGALS8, DCHS2, GABRG3, CARMIL3, ARHGEF3, DSEL, SLC22A5, CACNA2D2, CAMK2N2, CITED2, NBPF4, TDO2, SAMD10, TMEM88, CTNNA2, FBXL8, GMNC, BCAS1, VGLL3, SCRT1, SLC2A8, C1GALT1, RAB26, C14orf132, BIK, CDKN2B, BTNL9, SLC23A3, CHAC1, GALNT13, KIAA0825, KRT80, OR2T10, TRIM67, ACTG2, SYT7, SEMA3C, TMEM121B, ZNF385C, LRP2, ZFHX2, LTBP1, ANKRD1, DDA1, KIF27, GXYLT2, ASPHD1, CCDC157, TG, MRAS, SLC30A8, NALF2, PAX5, INHBE, ANKS1B, SYP, MAOA, SESN3, FRG2B, KREMEN2, ATF3, RASL10B, INKA2, ZNF560, H6PD, PTH2R, ZNF10, CDK5R2, CACNA1G, TCP11L2, DYSF, DYNLRB1, PHLDB2, SMAD3, STXBP5L, TRDN, MYOM1, NKAIN1, MAPK8IP2, TLN2, H2BC21, SLC17A5, PDGFD, CACFD1, JPH3, SORBS2, ZPLD1, FIBCD1, LIX1, SYK, KEL, SNAP25, LDOC1, DDX53, SLC2A11, SLC8A2, ST3GAL3, CHGB, GABRB3, ATP10D, SLC2A10, HCN3, SEC14L5, KRCC1, SPOCK1, PRDM1, CELSR3, PIP5K1C, ING4, ZSCAN30, KRTAP19-1, BMP6, WWC3, SLC24A4, RBP1, CCM2, BGN, ITGA11, H2AC25, SEMA5B, EPHA4, CPA4, ZAP70, DNM1, CABP1, NTNG1, FRG2C, PDE6G, UNC13A, KIF26B, ZNF600, PGBD5, DKK1, CAMKV, E2F5, ARHGAP1, KRTAP2-3, MUSTN1, ALG9, RUNDC3A, KCNC1, SEZ6, KRT17, BTLA, GOLGA7B, CLIP2, C2orf15, MMP15, OR7C1, CD101, RAB3C, F13A1, DUSP8, NOXA1, GZMA, COL5A3, POSTN, RDH10, C1QTNF6, PLPP6, CHGA, RAB39A, SLC7A7, GLRB, SOCS2, MMP24, CHD5, ZNF385B, COL7A1, CPLX1, ELAVL2, AMH, KCNJ14, ZEB1, ABTB3, TOX3, NR2F1, ZNF135, GAD1, ARTN, AK5, RABL3, MAPT, SDC1, UGT2A3, TBC1D19, TMEM8B, S1PR1, DISP3, HRH3, SERPINH1, FAM171A2, SCG2, PTGER4, TP53, ACTL6B, CYP39A1, MAPRE3, TTLL1, SLC25A34, CCL18, ZNF75D, PCDHGA8, OTULINL, TMEM132C, BDNF, IL17RD, FSTL3, BMF
